Paper: PMC8755716
Gene lists read by software from the paper's tables and supplementary files (Rummagene). Names were converted to human gene symbols, whatever the organism studied; row order is not kept.

Column: 41598_2021_Article_4163.nxml--Gene; 41598_2021_Article_4163.nxml--Major_allele
Caption: Table **7**  Risk alleles of SNPs that were reported to be linked with language abilities in the present and in the literatureDRD2FOXP2CNTNAP2DCDC2S100B
Genes (5): CNTNAP2, S100B, DRD2, DCDC2, FOXP2
